Paper: PMC11577211 (part 2 of 2)
Source: Rummagene, which extracts columns of genes from supplementary tables. Genes are given as human symbols even where the study used another organism, and not in the table's order.

Column: mmc5.xlsx-HD11_Control_vs_HD11_PmQ-Gene_Symbol
Genes (2195): CDC14A, ANKLE1, INPP1, EPHB1, FGD4, KCNH1, SLC9D1, PTPRO, SAMD11, IL4I1, GPR158, TMEM132C, RABGGTB, PLA2G4B, KLHL26, PDE4B, OTOF, WIPI1, GK, SPRY4, SDC1, SLC37A3, CBFA2T3, HHIP, PRIMPOL, NES, ITGAV, DIXDC1, DUSP1, SLC2A14, ATP8B4, NMB, H4C15, KLHL42, ALS2CL, MFSD2A, AMPD3, BTG2, EEIG1, KIAA0930, NECAB2, GBP7, SMOX, GIN1, KCNJ2, FADS6, HCK, ADGRA2, SEMA6D, MAP1LC3A, PGAP6, ADAM15, MTHFD2L, HHATL, EPHA2, ORC1, LIMK1, COL25A1, SNX10, DOCK5, TMC5, NAGK, ZFP36L1, PTCH1, MMP7, SH3BP5, TMCO4, NEK3, FAS, ITGB3, JAKMIP2, HIVEP3, SLC29A3, JHY, HHLA2, SPATS2L, SOCS3, BAIAP2L1, SNCG, SOX21, NOL8, SLC25A24, SDC4, MSH6, MYO1C, CLMP, PREPL, FNDC3A, PLS1, UVSSA, FZD4, CCDC102A, SLC25A42, STXBP5, PHLDB2, CMPK2, PDCD6, TP53TG5, DDAH1, FHL1, FGF14, ZFAND2A, KCNMB1, TRIM47, CPOX, SLC52A3, TMPRSS4, CEP290, S100A4, PTPN6, CTDSP1, SLA, PURG, PHGDH, TXNDC15, TNFRSF8, OSGIN2, NRP1, SPTY2D1, FBXO2, SH3RF3, FBXO8, ADGRB1, NR4A3, RHOU, DDIAS, PELI1, MKNK2, PPARD, SLC2A1, HASPIN, KCTD8, NFIB, ZBTB42, PNKD, OSBPL9, CELA2A, RGL1, TRIM25, HDAC9, MYO1E, GSTT1, ST3GAL6, RHOJ, PI4K2A, CLK4, SLC5A1, XDH, JMJD6, MYO5A, ST6GALNAC1, PARPBP, SLC12A5, RGS13, FCN2, RAB37, ANXA7, CHD7, FERMT1, MOB3C, ADAMTS17, IL10, TIAM1, HACD4, JUNB, NREP, RASGEF1B, BICC1, S1PR1, EGFL7, ANKRD29, CYP8B1, ANKMY1, NR2F1, ACADSB, TRAK1, ELN, ZNF532, SERPINI1, NIPAL1, CRB2, TMEM101, TMEM51, CEP250, TIMP4, PMP2, CREBL2, TP73, TBC1D12, ABCG5, PDE3A, ALDH18A1, CTSV, COL28A1, TEN1, DYRK2, PRDX6, ATAD5, NFKBIA, PTPN14, DTL, TMCC3, SLC35E4, EDEM3, BCO1, LIF, ECE2, KCNK12, CITED4, DIRAS2, KBTBD11, ACSBG2, CREM, DUSP7, ADAM28, PGM3, SYCP2, PCSK5, VGLL4, RNF103, TRAF6, PTPRB, ATCAY, RELL1, PPIF, TUBA1A, LYSMD2, RERGL, CD82, PACSIN3, KIF1A, MUC4, ADAMTSL3, REL, LTBP1, RGS14, INTS6L, IGSF9, GPR176, PARVG, ANO5, ACOD1, ENTPD4, PRDM10, FAM110A, HAS2, NR1D1, CFAP251, NRCAM, WHRN, SH3RF2, CCL1, CLDN7, EAF1, UBAP1L, SQSTM1, CGAS, CAMK1G, KNTC1, NRTN, TIGD5, KLF5, PLSCR1, NOTCH1, MVB12B, ATF3, ETV1, STARD4, PREX2, KLHL36, PRKAB2, SULF1, HSPA12A, FLRT3, RNF19A, TMEM229B, FBXO32, HTR6, P2RX5, LGR5, HSPB9, IL23A, ITIH6, ACSS3, ANGPT1, PER3, CACNB2, PLAT, PDE7A, PECAM1, PIGF, SERTAD4, ADAMTS9, LY86, ZDHHC23, GJC1, YWHAH, CYTH4, RNH1, FBXO4, TMEM169, KCNQ2, MXD1, ZAR1, HAL, TMEM140, RIPK2, RSKR, PDP1, TP53INP2, NAMPT, MLPH, FNIP1, PLCD4, CERS2, SERINC4, LIMK2, TSHZ3, SHISA6, WIPF3, OTOA, GPRC5C, DAG1, SYNPO2L, RAB11FIP4, FAM221A, MANEA, CDKN1A, CD109, AP4E1, SLC2A11, ELMO1, TTBK2, KLHL40, PEAK3, PASD1, AMH, INTU, CARS1, WASHC1, STEAP4, CAVIN2, PPFIA2, DIPK1A, CACNA2D4, PLEKHH3, ZPLD1, CEMIP2, HIC1, ENTPD1, TLE3, MXI1, KLF10, EPHA5, CASP8, TMEM71, ALDH1A3, REPS2, CEP295, ADAP2, MAP3K19, BORCS6, CD1C, AMN1, ZC3H12B, SLC19A2, NUGGC, LRRN1, ADAMTS14, CA6, IPCEF1, MCOLN3, PAK5, C1QA, SKIDA1, FOS, CLK1, USP36, FKBP5, CKS2, PASK, ARHGAP29, FMNL2, SPATA13, FANCM, EGR4, IL2RB, PPM1A, EML1, LDLRAD4, MREG, BIRC2, TASOR2, LMO2, LITAF, RBM12B, CNTRL, ITPR3, GNG2, EVI2A, GLUL, NXNL1, MICAL1, CSF1, ITGA2, NRARP, CYP4V2, PDK4, PCDH7, FBXO43, DUSP19, TMEM8B, ESYT3, NEUROD1, GPC3, MARF1, HEMK1, BRD3OS, TRPS1, CX3CL1, MKX, PRKCB, TUBB2B, HIF1A, BHLHE40, ANKRD28, PAPLN, CYP1B1, EXOSC6, ZNRF2, TRPV1, GPR173, CYP27A1, PTPRT, ARID1A, FOSB, SNX20, TNRC6C, PKDREJ, FBXO6, AKIRIN2, LRRC75A, ETV5, CABP1, CARMIL1, ST3GAL5, MTM1, CYP3A5, MAPK12, TMPRSS13, ETV4, CARD9, PPP1R12A, POU3F2, CTSE, RANBP10, DUSP8, BDKRB2, LSM11, BEST4, SETX, SMIM35, PARVB, UBC, ARHGEF4, YPEL2, CDKN1C, NPTXR, GRAMD2B, MYO9A, PDCD1, NEDD4, MAGI3, PACSIN2, YARS1, RGS9, STRBP, MOB2, CBS, PRKCQ, MAST2, CCND3, PLXNB2, NKAIN1, DDIT4, GBA2, RNF144B, RRM2, AMIGO3, CPNE7, ARHGEF38, MPP4, EPHX4, IRAG1, RIMBP3C, KCTD12, KLHL25, LEFTY2, FADS2, CTTNBP2, F5, PDGFA, RUSC2, SAT1, ACP3, ILK, MRC1, RTN4RL2, CCDC186, ATP10B, SLC38A7, TMEM61, KCTD15, PLEKHA2, ARHGEF10L, DNAJC12, RALA, LAMC2, ID1, USP42, NPAS3, DIO2, VSIG4, ZRANB1, CNDP1, KCNK10, SHROOM4, USP50, CISD3, SLC9A9, RBM11, SLC60A1, PSTPIP1, CKAP2, NIBAN2, CPNE8, PPARG, ABHD12, MYO1A, SIRT5, TIMP2, BRD3, PTPN2, TMEM119, MRAS, MIER2, UBE2J1, IQCB1, USP54, BTBD19, H3C1, BCL11A, EPB41, MAPK13, MB21D2, FYCO1, SCN8A, SLC38A4, ITGAD, DISP3, CD63, MAP3K10, ANKRD6, MYOM1, MRM2, DLX6, DDX28, MVB12A, VPS54, ST6GALNAC2, KIAA1671, BEND2, IFI27L1, MKI67, CSTA, NR4A2, PID1, WNT9A, ZSWIM1, PDE6C, KCNRG, GPR87, NR5A2, IFNAR2, STPG3, IL17RE, SATB1, NR4A1, TMPRSS6, FAM78A, SLCO4A1, PMEPA1, PCDH19, LTBP2, SMIM9, SLC19A3, TAMALIN, ATP2C2, RDH10, TMEM192, CLSPN, SLC24A2, ARAP3, DENND2D, FAM222B, SOCS1, NMNAT3, MSC, HIPK3, ARHGAP6, SLC9A5, SLC6A19, XIAP, CUX1, LMCD1, CABYR, COL27A1, JUND, PIK3C2G, ANXA13, NHLRC1, PDCD10, CNTNAP5, NEIL3, AGPAT3, TRIM58, TRAPPC4, CDK18, FAM43A, C5AR1, NR2F2, PKIG, BACH1, WEE2, COMMD2, MYO1F, RIPOR1, WIPF1, P2RX4, ZNF800, DGKA, WWTR1, FOXRED2, SH2D3C, HIVEP2, CDCA7, NOS2, ZNF827, TEKT1, FBLN2, IGSF1, PLD6, GLCE, FABP5, SMAD4, CMC4, STX11, TCEANC, RASD1, MAN1C1, GULP1, VIT, PLEKHO2, ABCA2, MAST3, MOSPD2, RNF223, NOXO1, GRIP2, PGGHG, SERINC5, FUT6, RIOK3, PRSS23, FOXS1, RMI1, FOXB2, PLK2, ZNF302, HTR2A, FCHSD2, MIS12, LEF1, UBTF, VPS39, GBGT1, SLC43A2, EVA1C, UBE2W, DENND6B, TMC3, TNFRSF10B, CCN1, ALOX5, SPRY1, FAM222A, TET3, GRAMD4, ERCC5, ATG4B, POGLUT3, USP28, TRIL, NANOS1, PCNA, NDEL1, UNG, LGALS3, SNX33, SUGP2, BIK, ZNF804B, METTL18, GOLGA1, RAD50, RASGRP1, NCMAP, ABTB1, KIF21B, KREMEN1, SLC12A4, YPEL4, ADRB2, DOCK10, SYTL4, SPHK1, ITGB2, FN3K, HEPACAM2, PIGT, GMIP, TIFA, VWA5A, RHOB, PPP2R3B, ENO2, PIGW, XKR7, FGL2, TMEM174, MMEL1, FRMD7, ONECUT2, PPP1R3G, DIO3, WASF3, RND2, ZBTB10, ERO1A, PLAU, FUT7, AK4, SORBS3, INPP5F, PLA2G4F, DRC11, SMOC1, FBXL15, AGBL2, DDIT3, B4GALNT4, WT1, TGM4, CELF4, HIVEP1, DDHD2, FOSL2, CD86, RNF24, NDUFAF7, RGS17, PLA1A, SPIRE1, RAB18, PANX3, MGAT2, GPR119, WDR90, MYO3A, RELT, SPPL3, KLC4, ADAM8, MARK1, TET1, CCSER1, CASKIN2, PDXP, VEGFA, PPP1R13B, RUNX1, GRHL2, MGAT3, PRMT8, STK35, TRIB2, INF2, GPR142, RPE65, MTMR1, PNPLA8, KDM7A, LOXL2, F2R, SULF2, S100A6, CDCP2, CSF1R, SERINC1, EMP1, ITGB5, AQP3, CD44, GEMIN6, JCAD, HDAC7, PDE10A, VIM, DUSP5, GAL3ST2, GP1BA, HMGB3, SHH, MASP2, PSAT1, KCNK17, TNFSF15, SYK, RGP1, PNRC1, RETREG1, ITSN1, PODN, SELE, ITPRID2, IFFO2, IP6K3, SYTL2, IKZF1, ADAMTSL1, XIRP1, MMP9, RAB11FIP1, ANKRD1, CEP68, HOXA5, RIPK3, MYBL1, B3GNT9, MANSC1, SDR42E1, ADCK2, DAPP1, PLEKHS1, PLEKHG7, FBXO48, PBX3, KLF11, MPZL2, IQUB, OBSCN, FBXO30, ADAM12, GAS2L3, VIP, INKA1, CCNL2, ABCB5, FILIP1L, SVOP, CCNE2, SH3PXD2B, DOT1L, LMLN, ID4, DYSF, TBX6, KCNK5, SBK2, OTOR, CDK2AP1, FBXO28, MNX1, SLC4A11, AOC3, GXYLT1, PHC1, CMBL, SLC45A3, PHLDA2, APOLD1, COL9A3, DEXI, SAMD4A, ZDHHC18, SFXN3, GPR18, TM4SF19, CHST13, TASL, SPSB1, STON2, DGKB, TEF, FAM78B, CIMAP2, MPP1, CYFIP1, LRP5, MDM2, HTR2C, TLR5, TBC1D7, JADE3, WDR45B, PPP1R15A, DUSP6, TENT5A, ATG13, BATF3, VHL, RPS6KA6, SYTL3, SMAD3, SLAMF8, TSEN54, SYN2, ADAMTS15, HERPUD1, P2RY13, ITGB4, TRAF3IP3, KIAA1217, LRP2BP, FAM117B, IFT81, RPS6KA2, GJA9, MYH13, CRLF2, PIEZO2, RARA, SSC4D, TMEM170B, GPR19, SLC7A1, DYNC1LI2, TBX1, SLC25A25, PTGS2, PDE1A, MAP3K8, PJVK, ARL2, ROBO4, PLAAT1, TSHZ1, TNFRSF9, SLC8A3, PLXNB3, NTMT2, DPH5, TNFSF4, GRB10, MRTFB, CENPS, ALPK2, PLK3, DOCK2, DAAM1, SELP, GTSF1L, LYSMD4, EXTL2, CNTD1, NHSL2, AFF4, CD99, ZIC2, HK2, SMARCD3, GNAS, SLC8B1, TTF2, XRRA1, TESPA1, STARD13, SLC25A48, KYAT3, HECW2, ELL, PAX1, EIF2AK3, FBXL7, ARL4C, PPEF2, LNPEP, CXCR1, MBP, STC2, LTK, SLC22A3, ETS1, MVP, TSPAN33, EPGN, NR2F6, BORA, PFKFB3, RCN1, TRIM7, POLN, CNPY2, LDLRAP1, MAMDC4, KIAA1958, KANK3, LXN, LRCH2, LRRC56, CLIC4, CHD1L, AKAP13, ATXN1, SLC67A2, WDR37, AFAP1L1, PLAG1, VCAM1, ANKRD22, IL1R2, ANGPTL2, CLIC2, TMEM52, WBP2, ARL2BP, GABARAPL1, ABHD4, UROC1, ACSL5, THEMIS2, TPRN, ATP6V0D2, SIPA1L1, IL1R1, FYN, TMEM11, USP18, SFMBT1, OAF, MLNR, SPTSSB, CXCL13, ENHO, PHLDB1, PDE8A, KLHL9, DUSP16, LPAR2, MBLAC2, JUN, TRANK1, CALCB, PCF11, DDR1, ZSWIM7, IER5L, DAB2, HLCS, RNF2, LACC1, BEST2, OGFRL1, MYO1B, KIAA0513, TENM3, KCTD7, COX20, GPR68, CENPF, SRGAP2, MYO16, GREB1, ARL10, CCDC85C, ARRDC3, MEF2C, NCKAP1L, SOWAHB, SLC1A6, ZNF395, FOXO3, KLF15, RGS1, PMCH, PLPP7, TTLL2, ZP3, DNA2, SACK1F, USP49, RBM6, KIAA2013, NOX5, YPEL1, BEND7, DIP2B, PRKG1, SERTAD2, CASP3, CRYBA1, CHST7, SLC18A1, GPR152, PURB, SHC2, TMEM63A, ST14, CIB2, RNF19B, SH3BP1, ECM1, IKBKE, SEMA4B, NFKBIZ, COL13A1, EPB41L3, CPEB3, GRID2, PRKD3, GRIP1, NAV2, SEC16B, MTUS1, PRDM8, TLR3, GPRC5A, XK, TNFSF10, SMURF2, CCDC112, SLC6A8, CLRN2, RLF, ZMPSTE24, PPP1R16B, CCDC177, RGS4, CHRNA1, MYO5C, ILKAP, TNIP1, IL17C, PLCXD2, MELTF, MAML3, ONECUT3, PLCL1, MSN, FN1, CDH17, RGMB, GDF15, RAB26, LYVE1, HHAT, GRK6, RASGEF1C, LRRC15, PAQR7, CYP26C1, BASP1, SFRP2, ANTXR2, NFIA, FOXK1, PDLIM1, MERTK, CASC3, OTULINL, FAM13A, CETP, TMT1A, THSD7A, MAS1, PCDH18, P3H2, ABCD2, RHOQ, LIPT2, SYNRG, LCT, KLRD1, KTN1, CMC2, ALKAL2, GCH1, AQP9, LHFPL2, SNCB, EHD3, TNFSF8, M1AP, CUEDC1, UBTD2, RFX2, CLIC3, FAM184B, SIRPA, TENT5C, HNRNPA0, LRRC34, PLEKHA1, IL31RA, INHBB, TNFAIP2, MEX3B, CASTOR1, IER3, TULP1, RIN2, CNOT6L, DGKH, NXN, FGG, HOXA9, SEMA6C, SEMA7A, SYNJ1, FZD2, TAF9B, NIPAL3, NRG4, PLA2G4A, PPM1K, NINJ1, CRYGN, MCF2L, CABLES2, RAP1GAP2, NDRG4, IQSEC1, PPP1R15B, SWT1, NAPA, PPP1R26, LRRCC1, MISP, RAPGEFL1, AP5S1, NUB1, ADM2, SYDE2, TNIP3, LYSMD3, XKR6, SMC2, ASPNAT, GPR62, LPAR5, TESK2, SCG2, TBC1D1, LZTS3, SLC4A7, OSMR, CUX2, KLF3, RALGPS1, PIK3CD, BRCA2, GADD45A, NT5M, UCKL1, BCAR1, TFEC, TIAM2, AVL9, MTHFD2, TAL1, JUP, PIF1, SLCO4C1, CLEC5A, RNF152, LYZ, CEBPB, PTPRJ, OVOL2, RPAP2, DRAXIN, C17orf113, PFN4, RPL22L1, ATOSA, TRAF2, BHLHE23, SH3BP2, ADGB, PRKAG2, MYORG, TLCD3A, LRR1, CIITA, NCOA4, IRF4, P2RY2, IFRD1, KLHL14, FZD7, SLC6A1, EZR, NFKB1, SLC7A7, SLC20A2, MYC, HYDIN, IL10RA, CHN2, R3HCC1, NENF, CCDC57, RUBCNL, CISH, DAW1, MIDN, TMEM17, FAM107A, SOCS6, PIM1, MFNG, PITPNM1, WDFY4, DCTD, PDE1B, RASGRP3, ALK, EGLN3, RGS2, CHM, SLC7A11, CHGB, SMAD7, FNBP1L, LRRC18, HTR4, KCTD1, MGAT4C, CDK20, CAPN14, PTCRA, PER2, FERMT3, TNS3, CCR5, TMEM106C, SFT2D2, BEND6, MIEF2, HCLS1, PPP1R3D, RASSF2, DNAI3, FAM151B, TBKBP1, ELF3, S100A10, HOXC13, FBXL14, MYO9B, DONSON, SLC31A2, ACTA2, APPL2, POPDC2, MARCO, TMEM254, MID1IP1, MEF2A, KIF26B, MMP1, FHOD3, DENND11, CSRNP1, MEOX1, SOX8, RBM47, RNF169, TSC22D3, NEURL1B, ALDH5A1, KCNA6, BCL2, MXRA8, PIK3R3, NEXMIF, UNC13D, PHLPP1, SCNN1D, PTAFR, ICE2, NCS1, LDB2, CCDC122, IL18RAP, FAM117A, BMP2, WIPI2, ANKRD12, HELZ2, TMEM221, PITPNM3, RASSF5, ABTB2, SLC27A1, GPR183, ERICH3, NRAP, ZNF143, FSBP, VANGL2, PDYN, NAB2, PIGB, CD247, MCTP1, PCDH8, PPP1R3B, C1QL2, EVA1A, SGK1, UBE2H, TMC1, SPINT1, ICE1, TNFAIP6, SPRY2, SYNGR3, GHRL, MAVS, ENC1, SLC37A4, LONRF3, FBN3, TOPBP1, SH3BP4, TPST2, RASA4, DNAJB4, RIPOR2, CBL, SESN3, GPR21, ARL4A, PLCH2, APBB2, TIPE1, IRF7, ADAMTS4, ACACB, BATF, PELI2, DSN1, FYB1, SOX18, LIPG, DUSP10, USP40, PAPSS2, PRICKLE4, SALL1, GSR, ZMAT4, PMS1, NOG, RWDD2A, SPOPL, GFOD1, NOCT, ZBTB37, EGR3, TSPAN15, TNFAIP3, CPAP, PLEKHN1, CASP8AP2, ZNF254, QRSL1, PRKCI, IKZF3, MRPS18A, NPTX1, FREM3, TSPAN8, ZC3H12A, MAP2K6, CPA2, CLCF1, L3MBTL1, ZDHHC4, SRPK2, LGI2, ABL1, TSC22D1, OPRM1, ANKRD26, SEC14L3, TMEM273, HBP1, IFT54, KCNH5, TPBG, DACT1, HARBI1, CHL1, INHBA, ZNF366, SFRP4, THBS1, THSD1, MMP10, VLDLR, PXDC1, MTFR1L, EPSTI1, LAMB3, TBPL2, GGA2, TNFRSF13C, USP35, EGR1, PTPRS, LMTK1, CELSR1, MAP3K5, ZNF622, CNNM2, ZNF518B, TMEM154, DMGDH, GAS1, NGF, HOOK2, SLC41A3, ZNF821, DFFB, FAM13B, PROSER2, ZC3H12C, CRY2, NUP210L, CCR2, CHGA, BCL2L14, PIK3R6, RCSD1, SPO11, TEX30, FEM1C, IGF2BP1, CHST2, SLC24A5, GPR63, FREM2, HACE1, CHIC1, FJX1, TUBB1, RESF1, MAF, CSF2, MGLL, CEP85, TRIM24, MAP3K1, TAGLN, MAP1LC3B2, AHNAK2, HOXA4, ZDHHC2, COMP, ADAMTS8, GPR157, HPS5, ARHGAP23, IL2RA, ARHGAP15, RDH16, SCAI, ORAI2, CA9, TTC7B, ALCAM, TM7SF3, CD180, BCL6, ACSL1, CHRNA5, HOPX, ST6GAL1, ARAP2, E2F7, KRT23, GPAT3, SSTR4, SLC38A3, CCDC71, GALK1, DNAH10, FBXL8, TET2, KCNH6, DNAJA1, GIMAP1-GIMAP5, PLD2, EIF1B, CTSA, ADM, LIMD2, TRIM71, DHRS7, XRCC4, MCL1, MCOLN2, OCSTAMP, GPX7, BMP15, TTLL9, ADAM9, CLDN5, SAMSN1, KATNAL2, GLP2R, TRAF1, PISD, LBH, RXFP2, VCL, UMODL1, UGT1A8, TCEA3, KLHDC8B, SELPLG, MTMR2, PPP2R2C, SLC4A5, JDP2, SLC7A3, DLG3, ZHX1, CALM1, CAMK1D, IL12B, DTNBP1, GLYCTK, RBM41, ATP6V1H, CACFD1, ZMYND12, P2RY6, APLN, PHETA1, CDH1, PLIN2, NRP2, SLC16A6, HAVCR1, SLC2A6, LAT2, WBP2NL, FAM177A1, COMMD6, NEMP2, OSGEPL1, FOXI1, ZSWIM6, CDH3, ZNF385B, NGEF, DNMT3B, XYLT1, PLEKHO1, CCL5, ZEB2, AMDHD1, GPLD1, RAB30, ZNF710, GPR146, SMC5, EEIG2, AGTPBP1, DHX58, IRAK2, CHKA, ETS2, CCL4, ANKRD13B, MTTP, FBXO41, TNIP2, CD72, TREM2, MARVELD2, TRAF3IP2, STOX1, ALS2, SGPL1, SYPL1, SLC8A1, H2BC1, SLC44A5, CAMKV, FAXDC2, BRCA1, LSM4, COLGALT2, ART1, NR6A1, FSTL3, ST8SIA4, OAZ2, GPD2, EXOC3L1, IGSF6, DST, CTTN, PTGER4, UBAP1, YWHAZ, KIAA1549, KLF6, E2F8, VPS36, CCDC183, NDRG1, PIK3R5, CDC42EP4, EDA2R, SLC46A2, P2RY8, ITCH, OTUD1, SMAD1, UPK3B, HEPHL1, TDRP, ACTL7A, TNFAIP8, RHOD, KLHL17, LIMA1, GAB2, ZBTB20, HDAC5, STARD5, BCAR3, PTPRE, HECTD2, CCDC71L, VNN1, PPP1R9A, OTP, FOXG1, TRIM2, C3orf70, FCHO2, RASSF1, PTCHD3, ARID3C, DNAJB5, SMC4, KSR1, MPZL1, SCNN1G, TSPOAP1, STK17A, ZBTB38, RGS3, MCTP2, GK5, KIF27, CREB5, RAB9B, FOXK2, ASXL1, PALLD, EPHB2, TNFRSF1A, ARMC7, ZC3HAV1, DAAM2, CPEB1, FGFRL1, SH3TC2, TMTC4, GPR34, SLC35E3, GDPD2, G0S2, FLNB, PDLIM4, FRRS1, GPRIN2, AOAH, CDR2L, ARRDC4, KLF7, SOCS2, MYH10, MYO7B, KITLG, IL21R, EEF2K, ARHGAP25, MCM9, ZDHHC20, IL13RA2, PRAG1, SNAPC1, F10, COL8A1, KCNB2, SYNE1, PIM3, STAR, GGT1, CFAP99, MYOM3, SOX2, TRAF4, YPEL5, OSER1, RASGEF1A, SLC2A4RG, CSMD3, CA5B, ADORA2B, CAPN15, VAV3, BCDIN3D, DTX1, IFT22, KIFC2, PMP22, PDGFRB, TNFRSF25, UPRT, TUBA3E, DYNLL2, UBXN2A, KLF2, DEPP1, EFR3B, XAF1, CLCN4, ASB9, PLXNA1, FHOD1, RASSF3, GPT, KIDINS220, IL18BP, CSF3, IL18, SPNS3, MAFF, LYN, GPR65, PLSCR5, IRF1, EXOC6, IL4R, PDE5A, ATP1B1, BLNK, RXFP1, PGAP4, MTHFS, THBD, ARID2, MARCKSL1, IGDCC4, INSR, SCIN, SCHIP1, PTCH2, HDHD5, HFM1, POLQ, HBEGF, ODC1, GLRX, INPP5D, CTTNBP2NL, FZD3, GPR132, IFNW1, CH25H, RAD51D, ARHGAP39, PDE12, GJA3, KCNK2, ANKS6, SLC25A33, DNASE2B, ADAMTSL2, MCM10, IKBIP, HMBOX1, GSDMA, DYNC2I1, ZFAT, TGIF1, C6orf58, SGMS1, TIPARP, ACSL6, OSGIN1, PDGFB, CD40, CAP2, ST3GAL1, CXCR4, H1-10, NRROS, MBOAT1, CREBZF, MBL2, APLP2, TRAF3, PLEKHG1, MED12L, TIMP3, GPHB5, MAFG, PRELID3A, DOK3, RAD51AP1, RNF32, SUCNR1, INSM2, CHPF2, CEP85L, LHX4, CPEB2, IGFBP3, PRDM1, SS18L2, MTUS2, NEU4, PHYKPL, TNK2, AIFM3, VWDE, FRMD4A, FBXL18, CSF2RB, SLC16A4, HHIPL1, IL7, HS6ST2, ERCC3, DTX2, C5, NPL, RADIL, RHNO1, PLEKHM3, PTPRU, RAF1, SIPA1L2, ITGA7, CASZ1, ZBTB25, DCN, TRIO, CPA6, PGS1, SLC30A9, DOK1, SNAP29, ABR, SNTB1, GINS1, RIN3, RNF34, OSTM1, ATF4, ACOT9, KLF4, RALGDS, DOCK9, COL12A1, LRRC45, PIGV, INPP4B, SHC4, AMER1, COL11A2, DAPK1, FRMD4B, IFIH1, LY9, RASA3, RGSL1, KRT8, TANC2, MYLK2, EPN2, RAPGEF1, FLOT2, PAG1, MFSD8, CKB, GRIK1, PAN2, VWA1, TTC19, METTL27, SLC15A5, ZNG1A, SPDYA, GDF9, CD83, CEP95, STEAP1, CCDC146, NADK, GRPEL2, TRARG1, KIAA1755, C4orf50, LIMS2, BCO2, ZC3H7B, FAF2, FANCF, SLC1A4, TTLL1, GDF11, PSPH, STK40, DNAH3, ADCY3, CPED1, RNF207, OSBPL6, RWDD3, BAZ2A, CDC14B, ANO6, SMTNL2, AFTPH, SHTN1, COQ8B, SLC13A3, ARG2, CEBPZ, MSX2, CAMK2N2, TESK1, PACS2, MIGA2, ZBTB7C, RNF208, ASB13, BMPR2, IQCH, DERL3, SERPINB12, TMEM218, DENND5A, PABPC1L, CDH2, SSH1, DNMBP, MAFK, GEM, CPNE4, NXPH3, CDH23, SLC22A15, ANKS1A, TXK, MXD3, TBC1D9B, WNK4, ZBTB21, RELCH, HSPA8, NTS, GGT5, A2ML1, STIM1, ZFHX3, PLCB2, NLGN4X, ATP7B, FOXO1, SLC2A12, NOXRED1, MTCP1, WNT5B, IL16, TTC9, KIF15, ABCC1, SKIL, PRELID3B, NFKBIE, TP63, TUBB2A, GPATCH3, CD200R1L, LHFPL6, UCK2, MUC13, CHRD, CIDEC, CYP3A4, EAF2, INTS9, MATK, PSD, CAAP1, APCDD1, ABCA5, SNAP25, CCDC149, CHRNB4, IL1B, NFKB2, LAG3, NDST1, ABHD17C, DBNDD1, SLC5A7, EEF1A2, ANXA2, PIK3AP1, SRXN1, FGD6, BLVRA, SLC16A3, PIK3R4, ZBTB39, CHAC1, C1QB, GRIA4, SIAH1, ANKRD50, RSPH10B, ASNS, ENOX1, ARHGEF37, CAST, SLC2A5, TADA1, WARS1, CCL20, ADCYAP1R1, MLXIPL, MGME1, SPTSSA, ALPK3, TBX10, P2RY12, ETV7, CYBA, SLC39A8, ATP2A3, WDPCP, ACER2, DCP1A, SLC6A9, EDNRB, DDI1, ATP1B3, MATN1, POLE, SPIRE2, MAT1A, MMP2, FTCD, RHOC, GRK5, FGD3, NCOA7, DTNA, FAM53A, PPM1L, ADRA2A, TTYH3

Column: mmc5.xlsx-HD11_PmCQ2_vs_HD11_PmQ-Gene_Symbol
Genes (713): TBPL2, GPR68, FREM3, DNER, TBC1D7, ADAMTSL2, IKBKE, PROCR, LYN, ZNF414, DCN, RNASE4, DAW1, KCTD12, ARHGEF33, PLEKHO1, PDLIM1, RALB, FGD3, P3H4, RHOD, SLC31A2, IP6K3, CNNM2, SLC20A2, BCL10, TRIM32, FIGLA, MAST2, BCL9L, BCO2, SLC18A1, YWHAH, TBXAS1, SGK1, GALNT13, FAM20C, PABPC1L, RAB9A, FST, LAMP3, MAST3, PLEKHS1, RIC8A, FOXO6, CA5B, FAM221A, ONECUT3, LYZ, ATP13A5, RUNX2, TTC39C, MSMO1, ERI2, CAMK1G, NXNL1, MAP3K19, LRRTM1, GTSE1, NOS2, CLEC5A, RGS4, FABP5, GEM, LTBP2, BRD8, OASL, RCC1L, TTYH3, OVCH2, CHN2, EBP, NDRG1, HOXC4, VPS39, NHERF4, ZFAT, ERG, CIITA, SLC26A8, INSM2, CCDC122, SLC25A48, ZC3H12C, OSGIN1, MAML3, NREP, ABHD11, SHH, LEKR1, GPR19, MCF2L2, TBCEL, DPF3, SULF1, CLDN7, TESK1, KYAT1, CEP95, ARRDC1, HARBI1, AGBL1, NR2F1, SDC4, MUC4, SPINK4, GORAB, FSBP, TRPM2, RLF, PTGER4, CYB5R3, SLC4A5, PPM1K, MMD2, ATP1B1, SLC46A3, TMPRSS6, GMIP, HMGCS1, USP49, SCARF1, FZD1, SH2D3C, MINDY4B, MFAP3L, C16orf96, MAP3K6, UMODL1, PDZD2, UGCG, TSPAN32, FAM124B, CPA2, SWSAP1, RHOU, ALDH18A1, TSPAN18, ALOX15B, KIAA0040, HEYL, GPC3, DLEC1, TGDS, CCL4, FAM43A, FASN, AACS, CPEB2, EEF2K, GSG1, JARID2, KCNK17, PLEKHG7, FAM181B, TNFRSF4, PRKCH, E4F1, MAMDC4, CLCF1, PGPEP1, TAAR1, WSCD2, DARS2, VEPH1, ADAMTS17, IQGAP2, MDFI, ZPLD1, RUSC2, CHAC1, ADAM12, MICAL3, TNFRSF8, HSPA13, SPRY1, ATP6V0A4, TMEM254, BEND7, PRAG1, IRAG1, DLL4, ALKBH1, ZDHHC1, RGS1, RBM41, ANKRD12, FHL3, GNAL, DBN1, TRIM69, TRIB1, SLC38A4, TCFL5, TMEM72, PHLDB1, SLC5A10, RAB44, NUMB, HDX, SORT1, KLHL40, CSTF3, LEFTY2, PMP22, THNSL1, SLC2A5, BTC, STK11, FAH, NT5C1B, RALGDS, ART1, ALOX5AP, COL17A1, IGF2BP3, PJVK, EPM2A, GTF3C4, DDIT4, IQCH, ADAM19, BCOR, MMP10, KLF4, ANGPT1, ACTB, ATP2C2, ARHGEF38, GSDMA, CDC34, HAS2, ROM1, BAG3, CIDEC, UROC1, ZAP70, NKX3-2, ZNF346, RETREG1, RASGEF1B, KLHL28, SLC39A8, TRPM1, CACNA2D4, FLT4, INS, GPAT3, SERPINI1, PLA2G4A, ARID3A, BMF, MREG, CD80, KCNH2, RIPOR1, BHLHE40, SC5D, TMEM53, GABPB2, FBLN2, ARRDC4, GDF9, DIO2, SVOPL, BTBD19, TPM1, ADGRG4, HOPX, ELF3, KLHL36, LAMTOR3, MMP2, EPX, MVK, MPP1, COL21A1, ZBTB2, GP5, CISH, VPS18, PIK3R3, GPR152, FAM53A, CDK5R1, KCNK5, MINDY4, RHOC, CTDSP1, SCUBE3, CCR2, CERCAM, CDKL5, ACP3, VPS37B, SLCO2B1, CNN2, PRR29, ERICH5, SLC4A3, LFNG, MICALL2, N4BP3, TSC22D1, CRIP1, NUDT13, MEAK7, SLC49A3, FOXN1, CNGB3, NCF1, NRAP, MTUS2, DNAJB4, SIDT1, ALPK2, MICAL1, EMP1, PLA2G4F, SH2B3, WDR1, PCDH18, KIAA1755, STARD4, UPK3B, DIXDC1, FOXC1, SAMD7, EVA1A, STEAP1, INPP5D, NSDHL, GOLGA5, SYNPO2L, OGA, CSTA, TOPORS, NRCAM, IL1R2, MYL10, TTC16, LIMS1, PIK3CG, ACTA2, PRDM10, MRAS, IL7, CFAP263, RHOB, DMAP1, SCHIP1, MUC2, TRIL, PMAIP1, RHBDF2, ADAMTSL3, CDK20, CD72, FHAD1, S100A6, TRPM5, MYO1A, CD86, MMRN2, ARHGEF4, ABCG4, ARHGEF37, SNX20, DHCR7, CBLB, PKD1, CCN1, CCL17, ADAMTS15, ABCB5, CSF2, IL20, S100A4, EIF1B, SHISA2, TOM1, EDA2R, ARID2, MLKL, SYDE2, PAX1, SRD5A1, IL12B, PHF21A, POF1B, BRICD5, DNAH3, CDKL2, MYH13, NOG, ITGB6, DUSP18, CDK5RAP1, AWAT1, DUSP19, NAB2, FGD4, NLRX1, TYRO3, LPIN1, SLC7A7, PEMT, GPRC5B, CPNE4, FNBP1, VWA1, AMY2A, KEL, CROCC, EZR, CCR10, C1GALT1C1, NEDD9, TMPRSS13, NATD1, LIN54, CSKMT, ADGRD1, ABCC1, TGFBR3, EGFL7, SBNO2, KCNMB1, TIPE1, ANO6, ANKRD1, CDH1, SIRT3, CYP51A1, LY75, NHSL1, TNC, NCF4, OLFM2, MYBPC3, UPP1, TMPRSS11F, MCF2L, YPEL2, UGT2A3, ACOX1, TMEM132C, SKOR1, ZNF425, HPS4, LHX4, FKBP5, TRIM7, IFIT5, BCL2A1, INHBB, LPGAT1, ANGPTL2, SYTL3, MYLK2, CMKLR1, FSTL3, GPRC5A, RSKR, FAM107A, NOCT, HSPA2, IRF1, TMEM106C, ELOVL1, TP53TG5, CYSLTR1, ARRDC2, F8, SLC6A19, FOS, FGF10, FREM1, PRKCQ, SBF2, TCP11, PAQR8, CYTH4, HOXD3, SOX2, TM4SF19, ACSL1, KRT7, KLF15, TAGLN, LRRC15, CBX7, SDC3, TGFBR2, DISP1, CABP1, UBXN10, FOXI1, BCL2L1, LCP1, PLCB1, ZFYVE27, LAMB3, PLK2, ATF3, TEN1, NOXO1, CARNS1, KIAA1217, FNIP2, KCNIP2, DHCR24, GAL3ST2, SYT8, CDK15, CNPPD1, CSRNP1, LIPG, MEF2C, MTTP, HHIP, EPHA5, EGR1, CHGB, ASB6, RAB11FIP5, RASSF6, SSPN, TLDC2, SLA, SLC44A3, TGM6, CLCN6, YPEL5, SLC9A5, GPR183, EPAS1, DNAH17, SLC45A3, ADGRB1, IRF5, NFKBIA, ATP5ME, HAPLN2, ARL2, CA6, ADAMTSL5, ARHGAP45, AEBP1, FCN2, SPON2, GDF15, GPR87, INSIG1, N4BP2L2, CDK3, NDNF, NR4A1, CYP27A1, ELFN1, FAM13A, NET1, NUMBL, ARHGAP25, SPECC1, CITED4, MYB, TAF8, PAM, CLN5, CEMIP, GPR157, SQLE, MYO1F, PTGS2, GPHB5, PROSER2, TM4SF4, MADCAM1, SLC13A3, SKIDA1, TGM3, DMTF1, STK32C, CNTNAP5, LEF1, FLT1, FERMT1, JUP, NRG1, TSHZ1, LECT2, RPS6KA5, VSIG4, METTL27, PDE8A, NHS, TRARG1, MAFB, PREX1, PALLD, HMGCR, BCLAF1, CRISPLD2, BMP2, CKB, DOCK5, EVI2A, PLG, IGF2, PDP1, PXDC1, FOXL2, NHSL2, MSX2, SRF, TMEM116, GOLPH3L, ANAPC16, BPI, RAF1, LAMC2, ABCA1, CCDC183, PRKCZ, NRROS, GLIS1, SLC36A1, ID4, NCF2, ECM1, OTOF, EOMES, NPC1, ONECUT2, PPIG, KIAA0513, ANKRD29, ABCB9, COPRS, ABTB2, NEUROD1, PCMTD2, S100A10, FLI1, PLXDC1, ADAMTS9, CSF2RA, GRIN2A, CXCR4, FTCD, MMP1, CPEB1, PLCB2, KCNB1, TUFT1, EPS8L2, LTBP1, SLC19A3, CTSE, GNB1L, NES, SLC38A12, NEO1, NUAK1, CEMIP2, MIDN, TRAF3IP2, FLNB, WASF3, TET3, MTMR2, ANKEF1, WFDC1, GJC1, PLEKHN1, C1S, FAM149A, RASGEF1A, FRMPD4, CDH17, ADAM28, MYLIP, PSTPIP1, SFTPB, CXCL13, TNIP3, HNF4A, MARCKSL1, CACFD1, NLRC5, PPIF, ANKRD22, HEPHL1, JAG2, DEPP1, C5, MNX1, KLF2, ACSL5, LSS, SLC5A1, FOSB, CXCL12, RAD54B, NR2F2, CYP3A5, TXK, HHATL, FAM167B, IL17C, TAGAP, DENND2D
